Gene lists read by software from the paper's tables and supplementary files (Rummagene). Names were converted to human gene symbols, whatever the organism studied; row order is not kept.

Genes (7): TNFRSF4, PDCD1LG2, BTNL2, HHLA2, CD40, CD44, IDO1
Column: JCMM-28-e70034-s003.pdf-1-0_ICO_2S2_Lp_0G_T

Paper: PMC11333198
